Gene lists read by software from the paper's tables and supplementary files (Rummagene). Names were converted to human gene symbols, whatever the organism studied; row order is not kept.

Genes (271): ABCE1 ADGRV1 ADH5 AGA APOBEC3G APOC1 APPL1 AREG ARF6 ARG2 ARL4A ARL6IP1 ARL8B ARMC8 ASAH1 ATF1 AUH B3GALNT1 BBS5 BCAS2 BET1 BPGM BRIX1 BRMS1L BTBD10 BTF3L4 BTG1 C1orf52 C1orf74 C9orf72 CALCB CASP1 CCDC90B CCL20 CCL4 CCL7 CCNH CD83 CDC42SE2 CDS2 CHIC2 CLDND1 CMC2 CNOT7 COMMD10 COMMD6 COMMD8 COPS3 COX7B CRBN CSF2 CSF3 CXCL8 CYB5B CYB5R4 CYP4F12 CYSTM1 CYTL1 DDHD2 DERA DNAJB1 DNMT3L DUSP11 DUSP6 EIF1AY EIF4E EMC8 EMG1 EMP1 EPM2A EREG ERLEC1 ERRFI1 ESM1 F3 FAABTP FAM107B FBXO38 FBXO4 FEM1B FKBP1B FNTA FRS2 GABPB2 GART GCH1 GCNT2 GEM GGH GLRX2 GPATCH2 HACD1 HCAR2 HDGFL3 HEBP2 HIGD1A HIKESHI HMGN3 HSD17B12 HSD17B6 HSF2BP HUS1 IFIT1 IFNGR1 IFT52 IGFBP7 IKBIP IL12A IL1A IL36G IL5 INSIG1 ISOC1 KCNK1 KHDRBS3 KLHDC2 LAMTOR3 LIN7B LMAN1 LRFN5 LRRC34 LSM1 LSM5 LSM6 LXN MAL MAP3K7CL MAP3K8 MAPK1 MED21 MED30 MEMO1 MID2 MMD MORN2 MPLKIP MRPL15 MTRF1 NAMPT NANP NAPG NDFIP2 NDP NDUFB3 NECTIN3 NEK7 NETO1 NFKBIA NFKBIZ NIPSNAP2 NRG1 NUP35 NUS1 ODC1 ORMDL1 OSBPL10 PAIP2 PAK1IP1 PARP11 PEX13 PGRMC1 PLGRKT PMAIP1 POLR1D PPP1CC PPP2R2B PRKCH PRKRA PSMD14 PSMD6 PTN PTPN2 PWP1 RAB2A RAB32 RAB37 RAB38 RAB8B RAD1 RAD51AP1 RAMACL RANBP1 RAP1B RAP1GDS1 RBBP6 RERG RFTN2 RGS2 RGS20 RGS7 RMDN1 RPL17 RPL39L RPS7 RRAS2 RWDD2A RXYLT1 S100A2 S100A4 SDCBP2 SEC22B SERF1B SERPINI1 SFR1 SGCE SLC27A5 SLC30A5 SLC35D1 SLC66A3 SLPI SMYD2 SMYD3 SNRNP27 SNX3 SOCS5 SPDYE1 SPRY2 SRI SS18L2 STK38L SUMO1 SZRD1 TAC1 TANK TATDN1 TBP TBPL1 TCEAL9 TCIM THAP10 THOC3 THYN1 TIA1 TIMM23 TIMMDC1 TIMP4 TM4SF1 TMEM123 TMEM14A TMEM237 TNF TNFAIP8 TNMD TP53I3 TRAPPC2L TRH TRIM36 TRPC6 TSC22D1 TSEN15 TSLIG1 TUSC3 TXNL1 UBA2 UBE2F UBE2NL ULBP3 UNC50 UPP1 UQCC2 VAMP4 VBP1 VDAC3 WDR20 WFIKKN2 WTAP YPEL5 ZCCHC9 ZDHHC13 ZFAND6 ZNF280D
Column: pone.0028958.s002.xlsx-A-Symbol
Caption: genes was induced >2-fold in a statistically significant manner at 0 hrs post-infection time-point, (**Table S1**)  (A) This table contains a comprehensive list of Rh-BMDM genes with a higher expression in a statistically significant manner, in early (0 h) infection with Mtb, relative to uninfected cells. (B) This table contains a comprehensive list of Rh-BMDM genes with a higher expression in a statistically significant manner, in early (4 h) infection with Mtb, relative to uninfected cells. (C)This table contains a comprehensive list of Rh-BMDM genes with a higher expression in a statistically significant manner, in early (24 h) infection with Mtb, relative to uninfected cells. (D) This table contains a comprehensive list of Rh-BMDM genes with a higher expression in a statistically significant manner, in early (0 h) infection with Mtb: Δ-sigH mutant, relative to uninfected cells. (E) This table contains a comprehensive list of Rh-BMDM genes with a higher expression in a statistically significant manner, in early (4 h) infection with Mtb: Δ-sigH mutant, relative to uninfected cells. (F) This table contains a comprehensive list of Rh-BMDM genes with a higher expression in a statistically significant manner, in early (24 h) infection with Mtb: Δ-sigH mutant, relative to uninfected cells. (G) This table contains a comprehensive list of Rh-BMDM genes with a higher expression in a statistically significant manner, in early (0 h) infection with Mtb:Δ-sigH:CO complemented strain, relative to uninfected cells. (H) This table contains a comprehensive list of Rh-BMDM genes with a higher expression in a statistically significant manner, in early (4 h) infection with Mtb:Δ-sigH:CO complemented strain, relative to uninfected cells. (I) This table contains a comprehensive list of Rh-BMDM genes with a higher expression in a statistically significant manner, in early (24 h) infection with Mtb:Δ-sigH:CO complemented strain, relative to uninfected cells.(XLSX)  Click here for additional data file

Genes (148): A4GALT ACSL4 AHCTF1 ALDH1A3 ALG2 ANXA8 APH1A ATP6V0D2 BIRC2 BIRC3 BMP2 BPGM CCL2 CCL7 CCNH CDCP1 CDK6 CDYL CHIC2 CHMP1B CHST15 CPEB4 CRY1 CTNNB1 CXCL1 CXCL3 CXCL6 CXCR4 CYLD DIO3 DIRAS3 DNAJB1 DUSP10 EEF1E1 ELL2 ENTPD7 EREG EVA1C FGF2 G3BP1 GEM GFPT2 GJA1 GLS GPRC5A GPSM1 HAS2 HERC4 HSPA1A IDO1 IFIT1 IFIT1B IFIT2 IFIT3 IFNGR2 IGF1 IL11 IL1RN IL23A IL6 INHBA INSIG1 IRS1 JADE2 JARID2 KCNK1 KCNN4 KIAA1217 KISS1 KLF6 KRT75 KRT86 KRTAP3-2 KRTAP5-6 LIF LMO2 LPXN LRIG1 MAP3K4 MMP3 MRPS6 MT1F MT4 NDUFAF4 NFKBIA NGF NR4A2 NT5E NUDT6 OCIAD1 OTUD4 PDE4D PEX1 PF4V1 PHLDA2 PIK3CD PLEKHA3 PLIN2 PLPP3 PMEPA1 PPP1R3C PRDX6 PRR3 PTGES PTGS2 PTP4A1 PTX3 RASD1 RDH8 RND3 RNF149 RPRD1A RPS6KB1 SERPINE2 SFRP1 SGK1 SLC16A1 SLC45A2 SLC7A8 SMOX SPPL2B SPRY2 SSBP2 STRAP STXBP3 TFAP4 TFPI2 TGFB2 TGFBR3 TIMP3 TM4SF1 TMEM204 TNFAIP3 TRMT10C TRNT1 TSC22D1 TSNAX TXNRD1 UGCG UGDH USP18 UST UXS1 WHRN WIPI1 WNT5A WTAP ZNHIT3
Column: pone.0028958.s002.xlsx-B-Symbol

Genes (366): ABHD6 ADAMTS9 ADAR ADCY4 ADM AGRN AHNAK AIM2 AK4 AKR1B1 AKR1C3 ALDOC AMPH ANG ANK1 ANP32A ANXA8 APLN APOL1 APOL4 ARHGEF3 ARMCX1 ARRDC3 ASCL2 ASS1 ATP8B4 AUH B4GALT1 BACH2 BIRC2 BIRC3 BNIP3 BST2 BTN3A3 C1QTNF1 C1S C3 CA12 CA9 CADPS2 CARD6 CASP1 CASP4 CCL11 CCL19 CCL2 CCL5 CCL7 CCNG2 CCNL1 CCR7 CD34 CD40 CD47 CD68 CDCP1 CDKN2D CENATAC CFB CHIC2 CHMP5 CHRDL2 CHRNB1 CHST11 CNOT8 COL7A1 COLEC12 CRABP2 CRISPLD2 CSF2 CSF3 CSGALNACT2 CSNK1E CSRP2 CTNNB1 CTRB1 CXCL1 CXCL3 CXCL6 CXCR4 DCN DDIT4 DENND5A DHRS3 DHX58 DIO3 DIRAS3 DNER DRD4 DUSP8 EFNA3 ELL2 ENO2 EREG ERO1A EVA1C FADS1 FADS2 FAM219A FGF7 FKBP9 FLT3LG FSTL3 GABARAPL1 GBE1 GBP1 GBP6 GCH1 GFPT2 GIMAP2 GJC1 GPR84 GPRC5A GPRC5B GRAMD1A GRN GSTT1 GTF2F1 GYS1 HAS2 HCAR2 HERC5 HEXIM2 HFE HIF1A HILPDA HIRA HLA-B HLA-F HOXD4 HPN ICAM1 IDI2 IDO1 IER3 IFI35 IFI44 IFI6 IFIH1 IFIT1 IFIT1B IFIT2 IFIT3 IFITM3 IFNGR2 IGF1 IGFBP1 IGFBP4 IGFBP5 IL11 IL17RC IL18R1 IL1RN IL23A IL6 INHBB IRF1 IRF7 ISG15 ISG20 JADE2 JAK2 KDM3A KIAA1217 KIFC3 KISS1R KRT86 LAP3 LBH LDHA LGALS9 LIF LMO2 LOXL2 LRIG1 LRRC15 LY6E LYPD3 MAF MAP2K1 MAP3K5 MAP3K8 MEIS1 MLH1 MMP3 MOV10 MT1B MT1E MT1F MT4 MX1 MYOF NAMPT NCOA7 NDRG1 NEIL1 NFIL3 NFKBIA NFKBIZ NLGN2 NMI NPAS2 NR4A1 NR4A2 NT5C3A NT5E NTAQ1 NUB1 OAS1 OAS3 OASL OPTN P4HA1 P4HA3 PANX1 PAPPA PARP12 PARP14 PARP9 PCOLCE2 PCSK5 PDE4D PDGFRA PDZD2 PF4V1 PFKFB4 PFKP PGAM1 PGF PHF11 PIK3CB PIK3CD PIK3R1 PLA2G4C PLAAT3 PLAGL1 PLEKHA4 PLIN2 PLOD2 PLPP3 PLSCR1 PML POFUT4 POU2F2 PPP1R3C PRDX6 PRRX2 PSG3 PSMB10 PSMB8 PSMB9 PTGES PTGS2 PTP4A1 PTPN2 PTX3 RAPH1 RARB RASD1 REC8 RELB RGS2 RHBDF2 RIOK3 RIPK3 RNASE4 RND3 RNF114 RNF122 RORA RWDD2B SAMD9L SAMHD1 SAP30 SAT1 SECTM1 SERPINE2 SFRP1 SGK1 SH3PXD2A SHISA5 SHTN1 SLAMF1 SLC11A2 SLC15A3 SLC27A2 SLC2A1 SLC2A3 SLC2A5 SLC2A6 SLC39A8 SLC7A8 SLIT3 SMAD7 SMARCA5 SOCS1 SOD2 SP110 SPHK1 STAP2 STARD3NL STAT1 STAT4 STC1 STEAP3 STX11 STX16 TANK TBK1 TBX3 TDRD7 TENT4A TENT5C TFPI2 TGFB2 TLE4 TLR2 TMEM171 TMEM190 TMEM204 TMEM268 TNFAIP2 TNFAIP3 TNFAIP6 TNFAIP8 TNFRSF14 TNFRSF18 TNFRSF8 TNFSF11 TNIP1 TP53BP2 TPRA1 TRAF3IP2 TRAFD1 TREM2 TRIM14 TRIM21 TRIM22 TRIM38 TRIM5 TRO TRPV4 TSC22D1 TTBK1 TWIST1 UBA7 UCN2 USP18 VAX2 VCAM1 VDR VLDLR VSX2 WARS1 WASHC4 WDR45B WIPI1 WNT5A WSB1 WTAP XAF1 XRN1 YPEL3 ZC3H12A ZC3HAV1 ZMYND15
Column: pone.0028958.s002.xlsx-C-Symbol

Genes (200): ADGRV1 ALG5 APOC1 AREG ARF6 ARG2 ARL4A ARL6IP1 ARMC8 ATF1 AUH B3GALNT1 BBS5 BCAS2 BET1 BPGM BRIX1 BTF3L4 BTG1 C1orf52 C1orf74 CALCB CASP1 CCDC90B CCL20 CCL4 CCL7 CCNH CD83 CDC42SE2 CDS2 CHIC2 CMC2 COMMD10 COMMD6 COMMD8 COPS3 COX7B CRBN CSF2 CSF3 CXCL8 CYB5B CYB5R4 DERA DNAJB1 DNMT3L DUSP11 DUSP6 EIF1AY EIF4E EMG1 EPM2A EREG ERLEC1 ERRFI1 F3 FAABTP FAM107B FEM1B FKBP1B FUNDC2 GABPB2 GART GEM GGH GLRX2 HACD1 HCAR2 HDGFL3 HEBP2 HIGD1A HIKESHI HMGN3 HSD17B6 HSF2BP IFT52 IGFBP7 IKBIP IL1A IL36G INSIG1 ISOC1 KHDRBS3 KLHDC2 LAMTOR3 LIN7B LRFN5 LSM1 LSM5 LSM6 MAP3K7CL MAP3K8 MAPK1 MED21 MED30 MEMO1 MMD MORN2 MPLKIP MRPL15 NAMPT NANP NDFIP2 NDP NDUFB3 NECTIN3 NEK7 NFKBIA NFKBIZ NIPSNAP2 NRG1 NUP35 NUS1 ODC1 ORMDL1 PAK1IP1 PKIA PLGRKT PMAIP1 POLR1D POLR2C PRKCH PRKRA PTPN2 RAB2A RAB32 RAB38 RAB8B RAD1 RAMACL RANBP1 RAP1B RAP1GDS1 RBBP6 RERG RGS7 RMDN1 RPL17 RPL39L RPS7 RRAS2 RWDD2A RXYLT1 S100A4 SEC22B SERF1B SERPINI1 SFR1 SGCE SLC27A5 SLC30A5 SLC35A1 SLC35D1 SLC66A3 SLPI SMYD2 SMYD3 SNRNP27 SNX3 SOCS5 SPDYE1 SRI SS18L2 SUMO1 TAC1 TATDN1 TBP TBPL1 TCEAL9 TCIM TIA1 TIMP4 TMEM123 TMEM14A TMEM237 TNF TNFAIP8 TNMD TRAPPC2L TSC22D1 TSEN15 TSLIG1 TUSC3 TXNL1 UBA2 UBE2F UBE2NL UNC50 UPP1 UQCC2 VAMP4 VBP1 VDAC3 WTAP YPEL5 ZCCHC9 ZDHHC13 ZFAND6 ZNF280D
Column: pone.0028958.s002.xlsx-D-Symbol

Genes (76): ACP5 AGXT ANP32A BATF BIRC2 BIRC3 C1QA CCL2 CCL5 CCL7 CD74 CD83 CERS4 CHST15 CXCL1 CXCL3 CXCL6 CXCR4 CYP4F11 DNMT3L ELOVL3 EVA1C FGF2 FGF21 FOXC1 GBP1 GGT7 GPR84 H4C1 IDO1 IFI44 IFIT1 IFIT1B IFIT2 IFIT3 IFNGR2 IGF1 IL11 IL23A IL6 IRF1 LIF MMP13 MMP14 MMP3 NFKB1 NFKBIA NFKBIZ NR4A2 PGF PLA2G4C PLPP3 POLR2A PTGS2 PTX3 RCOR2 RELB RIN1 RND3 SDCBP2 SGK1 SLC11A2 SLC39A8 SPC24 TFPI2 TLE4 TNFAIP2 TNFAIP3 TNFAIP6 TSC22D1 USP18 VCAM1 WNT5A WTAP ZBP1 ZC3H12A
Column: pone.0028958.s002.xlsx-E-Symbol

Genes (481): ABHD6 ABTB1 ACP4 ACSL4 ADAMTS4 ADAMTS9 ADAR ADCY4 ADM ADORA2A AGRN AGXT AIFM1 AIM2 AK4 AKR1B1 AKR1C3 ALDOC AMPH ANG ANK1 ANKRD12 ANXA8 APLN APOL1 APOL4 ARMCX1 ARRDC3 ASB1 ASCL2 ASS1 ATF3 ATP2C1 ATP6V1B1 ATP8B4 AUH B4GALT1 BACH2 BAK1 BCL2L11 BIRC2 BIRC3 BNIP3 BST2 BTG1 BTG3 BTN3A3 C1QTNF1 C1S C3 C4B CA12 CA9 CAPN3 CARD19 CARD6 CASP1 CASP4 CCL11 CCL13 CCL19 CCL2 CCL5 CCL7 CCNG2 CCNL1 CCR7 CD34 CD40 CD47 CD55 CD68 CDCP1 CDKN2D CEBPD CFB CH25H CHI3L2 CHIC2 CHMP5 CHRDL2 CHRNB1 CHST11 COL7A1 CPNE8 CPXM1 CRABP2 CRISPLD2 CSF2 CSF3 CSGALNACT2 CSRP2 CST2 CTNNB1 CTRB1 CTSH CXCL1 CXCL14 CXCL3 CXCL6 CXCR4 CYP4F11 DAOA DCN DDIT4 DDIT4L DENND5A DHRS3 DHX58 DIO3 DIRAS3 DNER DRD4 DYRK3 EFNA3 EMC9 EMP2 ENO2 ERBB3 EREG ERO1A ETV7 EVA1C F11R FADS1 FADS2 FAM219A FAS FBXO7 FGF17 FGF2 FGF7 FHOD3 FLT3LG FNDC3B FRMD8 FSTL3 FYN GABARAPL1 GAL3ST4 GBE1 GBP1 GBP6 GCH1 GFPT2 GIMAP2 GJC1 GPI GPR84 GPRC5A GPRC5B GRAMD1A GREM1 GRIN1 GRK4 GSDMD GSTT1 GTF2F1 GYS1 H2BC21 H2BC5 HAS2 HCAR2 HELZ2 HERC5 HEXIM2 HFE HIF1A HILPDA HIRA HIVEP2 HLA-A HLA-B HLA-E HLA-F HNRNPUL1 HOXD4 HPN ICAM1 IDI2 IDO1 IER3 IFI35 IFI44 IFI6 IFIH1 IFIT1 IFIT1B IFIT2 IFIT3 IFITM3 IFNGR2 IFT81 IGF1 IGFBP4 IGFBP5 IL10RB IL11 IL17RC IL18R1 IL1RN IL23A IL4I1 IL6 INHBB INSIG1 IRF1 IRF7 ISG15 ISG20 JADE2 JAG2 JAK2 JUN KCNIP3 KDM3A KIAA1217 KIFC3 KISS1R KLHL24 KRT86 LAP3 LASP1 LBH LDHA LGALS9 LIF LIN37 LMO2 LNPEP LRIG1 LRRC15 LXN LY6E LYL1 LYPD3 MAF MAP2K1 MAP3K1 MAP3K5 MAP3K8 MEIS1 MICB MIER1 MKNK1 MMP13 MMP3 MOCOS MOV10 MST1R MT1B MT1E MT1F MT4 MYD88 MYO6 NAGK NAIF1 NAMPT NCOA7 NCSTN NDFIP2 NDRG1 NEDD4 NFIL3 NFKBIA NFKBIZ NKX3-1 NLGN2 NMI NPAS2 NR3C1 NR4A1 NR4A2 NT5C3A NT5E NUB1 OAS1 OAS3 OASL OPTN OSGIN1 OTUD4 P4HA1 P4HA3 P4HTM PANX1 PARG PARP12 PARP14 PARP9 PCOLCE2 PCSK5 PDE4D PDGFRA PDZD2 PDZRN3 PF4V1 PFKFB4 PFKP PGAM1 PGF PHACTR4 PHF1 PHF11 PI3 PIK3CD PITX3 PLA2G4C PLAAT3 PLAGL1 PLEKHA4 PLIN2 PLOD2 PLPP3 PLSCR1 PLXDC2 PLXNB3 PMAIP1 PML POGLUT3 POU2F2 PPARA PPP1R3C PRDX6 PROCR PRRX2 PSMA6 PSMB10 PSMB8 PSMB9 PSME3 PTGES PTGS2 PTPN2 PTX3 PYDC1 RAPH1 RARB RASD1 RBMS3 REC8 RELB REV3L RGS2 RHBDF2 RIOK3 RIPK2 RIPK3 RNASE4 RND3 RNF114 RNF122 RNF144A ROBO1 RORA RSPO3 SALL3 SAMD9L SAMHD1 SAP130 SAP30 SAT1 SCN1B SECTM1 SERPINE2 SFRP1 SFRP2 SGK1 SH3PXD2A SHOX2 SHTN1 SLAMF1 SLC11A2 SLC15A3 SLC18B1 SLC1A1 SLC25A28 SLC27A2 SLC2A1 SLC2A3 SLC2A5 SLC2A6 SLC30A5 SLC39A8 SLC43A3 SLC7A8 SLIT3 SMAD6 SMARCA5 SNAP25 SNCG SOCS1 SOD2 SOS2 SP110 SPHK1 SPTA1 SRPX2 ST3GAL1 STAP2 STARD13 STARD3NL STAT1 STAT4 STC1 STEAP3 STX11 TBK1 TBX3 TCF4 TDRD7 TECR TENT4A TFPI2 TGFB2 TGFB3 TIPARP TLE4 TLR2 TMBIM4 TMED1 TMEM171 TMEM190 TMEM204 TNFAIP2 TNFAIP3 TNFAIP6 TNFRSF14 TNFRSF18 TNFRSF8 TNFSF11 TNFSF4 TNIP1 TNIP3 TOMM20 TOR1B TP53BP2 TPRA1 TRAF3IP2 TRAFD1 TREM2 TREX1 TRIM14 TRIM2 TRIM21 TRIM22 TRIM3 TRIM32 TRIM38 TRIM5 TRIM9 TRPV4 TSC22D1 UBA7 UCN2 UGCG USF1 USP18 USP2 VAX2 VCAM1 VDR WARS1 WASHC4 WIPI1 WNT5A WSB1 WTAP XAF1 XRN1 YPEL3 ZC3H12A ZC3HAV1 ZDHHC4 ZDHHC9 ZFX ZMAT4 ZMYND15 ZNF281 ZNF503
Column: pone.0028958.s002.xlsx-F-Symbol

Genes (97): ADORA2A ANXA8 BIRC3 BMP6 BTG2 BTK C1QTNF6 C3 CCL3 CCL4 CCL5 CCL7 CCL8 CCRL2 CD274 CD40 CD48 CD55 CD83 CSF2 CXCL1 CXCL6 CXCL8 DUSP2 DUSP9 ECE1 ELMO3 EREG ETS2 FAS FGR GAL3ST1 GBP1 GCNT2 GDF15 HIVEP1 HS3ST2 ICAM1 IDO1 IER3 IFIT1 IFIT1B IFNGR2 IL10RB IL12B IL18R1 IL1A IL1B IL23A IL4I1 IL6 INHBA IRAK2 IRF1 KYNU LAMB3 LIF MMP3 MT1F NFKB1 NFKB2 NFKBIA NFKBIE NFKBIZ NKX2-8 NR3C1 OPTN OSM PLA2G4C PRKCD PTPN2 PTX3 RARB RELB RGS16 RIPK2 SAMSN1 SCG5 SLC39A8 SOD2 SPDEF SQSTM1 STX11 SUOX TANK TNF TNFAIP2 TNFAIP3 TNFAIP6 TNIP1 TNIP3 TRAF1 VCAM1 WIPF2 WNT5A WTAP ZC3H12A
Column: pone.0028958.s002.xlsx-G-Symbol

Genes (177): ADAMTS4 ADM ADORA2A BIRC3 BMP2 BTF3L4 BTG3 C3 CAMK1D CAMKK1 CARMIL1 CASP4 CCL4 CCL7 CCNG2 CCNH CD40 CD44 CD48 CDK6 CDKN2D CDYL CEBPD CEND1 CENPA CFH CITED4 CLDN7 CLEC1B CLEC5A COL15A1 COX4I2 COXFA4L3 CTSC CXCL1 CXCL10 CXCL11 CXCL2 CXCL3 CXCL6 CXCR5 CYLD DIRAS3 DLK1 DLST DNAJC1 DNAJC7 DNER DUSP10 DUSP8 ERRFI1 EVA1C GOLPH3L GP9 GPR84 HAS2 HCAR2 HGF HIF1A HIPK2 IDO1 IFI44 IFIH1 IFIT1 IFIT2 IFIT3 IFNGR2 IL11 IL12B IL15RA IL18R1 IL1A IL1B IL23A IL33R IL4I1 IL6 IL7 INHBA INPP5J IRAK2 IRF7 ISG20 ITGA2B JARID2 KLF9 MAP3K8 MED8 MMP1 MMP10 MMP13 MMP19 MMP3 MRPL3 MRPS16 MT1B MT1E MT1F MT1X MT4 MTHFD2 MYH11 MYLK NAB1 NCR3 NFKB1 NFKBIA NFKBIZ NOD2 NR3C1 NR4A2 PDGFC PDZRN3 PF4 PF4V1 PIGP PIK3CA PIP4K2B PIP5K1A PLA2G4C PLAU PNKD POU2F2 PPBP PPP1R14C PRDM10 PRDX6 PRKAG1 PRRX1 PSG5 PTGDR PTGER2 PTGER4 PTGS2 PTPN2 PTX3 RCAN1 REL RGS16 RGS20 RPS10 RSPO3 SAMSN1 SASH1 SBNO1 SEMA3C SERPINE2 SETBP1 SLC12A6 SLC16A10 SLC1A1 ST3GAL4 STRN3 TASOR2 TFPI2 TFRC TGM2 TLR2 TM2D3 TM4SF1 TMEFF2 TMEM123 TNFAIP3 TNFAIP6 TNFAIP8 TNFRSF10C TNFSF13B TNIP1 TNIP3 TPBG TPST2 TRAF1 TRDMT1 TSC22D1 UGCG UGDH VMP1
Column: pone.0028958.s002.xlsx-H-Symbol

Genes (338): ABCA1 ACLY ACP2 ACSL3 ADCY6 ADNP AGPAT4 ALDH2 ANKRD17 ANXA8 AP2S1 APMAP APOC4 ARFRP1 ARHGAP28 ARID4B ARL1 ASCC1 ASXL1 ATP10D ATP6V1A ATP6V1B2 ATXN7 B2M B3GALNT1 BASP1 BAX BIRC2 BLCAP BLMH BMPR1A BNIP3 C10orf90 C1QTNF1 C1S C3 C5orf15 CACNA1G CALU CCL18 CCL19 CCL2 CCL4 CCL5 CCL7 CCL8 CCNF CCT3 CDC40 CDK11B CDV3 CFB CGNL1 CHN1 CHRNB1 CHST11 CLDND1 CLNS1A CLPTM1L CMTM6 CNGB1 CNN3 COIL COL3A1 COL5A2 COTL1 CPO CRYZL1 CSF1R CSRP2 CTHRC1 CTNNB1 CTSH CTSS CXCL1 CXCL3 CXCL6 CXCL8 CYP1B1 CYP4F12 DAND5 DAP DCN DDOST DDX3X DDX50 DHX40 DIRAS3 DLST DNAJB12 DNMT3A DOCK1 EDN1 EEF2 EFNA4 EIF1AX EIF3I ELK1 ELOA EMC2 EMP2 ENO1 EPB41L2 ERP29 EVPL F3 FADS1 FAM20C FAP FCER2 FCGR2A FEN1 FOXP1 FPR2 FPR3 GABPB2 GALNT12 GAPDH GBP1 GFM2 GLOD4 GNA12 GOLPH3 GOSR2 GPR84 GREM1 H1-4 H3-3B HAS2 HIF1A HIVEP1 HLA-A HLA-E HLA-F HMGN1 HNMT HNRNPA3 HNRNPH1 HSD17B12 HSPA4 ICAM3 IDNK IDO1 IER3 IFI30 IFI6 IFITM3 IFNGR2 IFT81 IK IL11 IL13RA1 IL6 IMPDH2 IQGAP1 ITGB1 KCNK1 KIAA1217 KIF22 KLHL17 KLHL23 KPNA1 KRT7 KRTAP5-11 KRTAP5-6 KYNU LARP4B LCN2 LDHA LIF LIMK1 LMO2 LRIG1 LUM MAFF MAGED2 MAT2A MEIS3 MFSD1 MKRN1 MKRN2 MMP2 MMP3 MPHOSPH8 MRPS21 MSRB2 MT1B MT1E MT1F MT4 MTF1 MYH14 NAB1 NACA2 NDUFA9 NDUFS6 NEDD9 NETO2 NFKBIA NFKBIZ NINJ2 NRDC NSL1 OCIAD1 OSBPL5 PAK1IP1 PAPPA PARD6G PARK7 PCDHB3 PCGF2 PDLIM4 PDSS2 PER3 PEX5 PIK3R1 PLA2G4C PLAU PLOD2 PLPP3 PNISR PPIF PREB PRRX1 PSMD4 PTGS2 PTP4A1 PTPDC1 PTPN21 PTS RAB31 RAI14 RBBP9 RBM3 RBM7 RCAN1 RDH13 REXO4 RFC2 RHOA RIPK2 RNASE4 RNASEH2A RNF149 RPL41 RPS11 RPS4X RRAS SAMSN1 SCFD2 SEMA4A SEPHS1 SERP1 SERPINE2 SGCA SHROOM2 SIDT2 SIPA1L1 SLC25A30 SLC2A1 SLC38A2 SLC39A11 SLC39A8 SLC7A5 SLCO3A1 SMC3 SMIM8 SMOX SNRNP27 SNRPD1 SNX6 SPON1 SPTA1 SRP54 SRPX2 STAT1 STMN4 STRAP STX1B STXBP5 STYXL1 SWAP70 TAF15 TARS1 TAX1BP3 TBC1D10A TBL1X TFDP1 TFPI2 TG TGOLN2 THBS2 TIMM23 TIMP1 TMED2 TMED9 TMEM167B TNFSF11 TNIP1 TNIP3 TP53BP2 TPI1 TPM3 TPPP3 TPT1 TRIAP1 TRIM13 TRIM56 TRNT1 TRUB2 TSHZ1 TUBA1C UBE2E1 UBE3A UBR1 UBR3 UGDH VCAN VCP VDR VHL VSIR WDR91 WNT5A WNT5B XRCC1 ZBED1 ZC2HC1A ZC3H12A ZC3H8 ZNF195 ZNF28 ZNF394 ZNF415 ZNF586 ZNF596 ZNF672 ZNG1B
Column: pone.0028958.s002.xlsx-I-Symbol

Genes (106): ABHD8 ADAM11 APH1A ATG13 ATP13A1 BBC3 BPGM C3 CCDC183 CCNH CDKN1A CHD4 CHIC2 CLDN9 CLIP3 CMC2 CORO7 CRTC1 CYP1B1 CYP4F11 CYSTM1 DCST2 DES DNAJB1 DUSP6 EHD2 ENTPD8 ERRFI1 FASN FGF17 FMNL1 FNDC3B FOXO3 GEM HPD IFIT1 IKBIP INSIG1 IRGC JAG2 LRIG1 LRP5 LTBP3 LTBP4 LXN LYL1 MAP1A MAP1S MAP3K1 MED16 MED24 MOGS MRPL15 MYL11 NAMPT NCOR2 NDFIP2 NFKBIZ NOMO3 NPAS2 NUP43 NXNL2 ODC1 OS9 PAPSS2 PCGF2 PCSK1N PCSK5 PGRMC1 PLXNB1 PRG3 PRPF40A PVR RAMACL REPIN1 REXO1 RGS20 RIN3 RYR2 S100A4 SCN1B SERPING1 SFRP2 SH3PXD2A SLC44A2 SS18L2 STC2 SYNJ2 SYT3 TANK TBPL1 TEKT1 TGOLN2 THBS1 TM4SF1 TRIM3 TSC22D1 UBA2 VEGFC VWA1 WTAP ZFAND6 ZNF462 ZNF503 ZNF608 ZYX
Column: pone.0028958.s003.xlsx-common_genes_p_0_05-Unnamed_3
Caption: genes which exhibited such overlapping expression following infection with either Mtb or the mutant (**Table S2**)  Overlap between different microarray data sets. Data are presented here as fold change ratio of Mtb:mutant. Regulation: ↑, up; ↓, down. One symbol (↑/↓) indicates the regulation is same for both the strains and two symbols (↑↓/↓↑) indicate the first for Mtb and the second for the mutant strain, respectively.(XLSX)  Click here for additional data file

Genes (120): ACP4 ACTG2 ADAM11 ADAP1 AGA AMY2A APH1A ARHGAP28 ARNT2 ATP6V0D2 B3GALNT1 BIRC3 BMP2 BRMS1L C14orf132 CAMP CCDC183 CD248 CDCP1 CDKN1A CHUK CLIC3 CRHR2 CTSS CYP4F11 CYP51A1 CYTL1 DAAM2 DIO3 DLX3 DNAI2 DUSP10 EEF2K ELL2 EREG ESM1 FANK1 FGF17 FST GAMT GFPT2 GLIS1 GPRC5A GRIN1 HRC HSPA1A IGF2 IGFBP1 IL11 IL1RN INSIG1 JAG2 JARID2 JPH2 KIF24 KLF6 KREMEN1 KRT75 KRTAP3-2 LIMS2 LMNB1 LPXN LRP5 LYL1 LYPD2 MMS22L MRPS6 MYL11 NIP7 NNMT NOMO3 NPAS1 NR2C2 OMD PDGFRL PEX1 PF4V1 PIP5K1A PLAAT3 PLIN2 PNKD PNOC POLR2B PRR3 RAB11B RAB37 RAD51AP1 RASGEF1B RETN RGS16 RGS3 RNF149 RWDD2B RYR2 S100A2 SKA1 SMOX SPEG SSBP2 STXBP3 TDP1 TEKT1 TFPI2 TGFB2 THBS1 TLR2 TMEM204 TMEM268 TNFAIP8 TTBK1 UGDH VWA1 VWA5A WFIKKN2 WHRN ZFP36L2 ZNF503 ZNF528 ZNF696 ZSCAN31
Column: pone.0028958.s003.xlsx-Sheet1-Unnamed_4

Genes (95): AADAT ACP4 ACP5 AKIP1 ATP5PB BACH2 BAIAP2 BIRC3 BRINP2 BTG2 C1QA CEP68 CH25H CTSH CXCL8 CYP4F11 DNAJB1 DRD4 F11R FBXO34 FGF17 FRMD8 GBP1 GIMAP2 GPR84 GRIN1 GSTA4 H2BC21 HECTD2 HELZ2 HERC5 HFE HNRNPUL1 IDO1 IFI44 IFIT1 IFIT3 IL23A IL2RA IL4I1 ITGA11 KCNK2 KLHL24 LASP1 LNPEP LYL1 MAN1C1 MICAL2 MOCOS NAIF1 NXN OPTN OXTR PANX1 PDE2A PDE5A PLAGL1 POU2F2 PPARA PRDM5 PRKD1 PTX3 PYDC1 RIMS3 RIN1 SAMD9L SHTN1 SLAMF1 SLC18B1 SNAP25 SPTBN4 SRP72 STX11 TIGAR TMEM171 TNFAIP2 TNFAIP3 TNFAIP6 TNFRSF8 TNIP1 TNIP3 TPD52L1 TPR TRIM32 TTLL9 TUBA1A VCAM1 ZBP1 ZBTB16 ZC3H12A ZDHHC4 ZFP42 ZFX ZMAT4 ZNF503
Column: pone.0028958.s003.xlsx-Sheet2-Name

Paper: PMC3250399
